Paper: PMC8784816
Gene lists read by software from the paper's tables and supplementary files (Rummagene). Names were converted to human gene symbols, whatever the organism studied; row order is not kept.

Column: fmolb-08-775700.nxml--Gene
Caption: displayed markedly lower expression in rectal cancer than normal tissues in the TCGA cohort (**Table 1**)  Differentially expressed aging-related genes in rectal cancerSSTGHRADCY5NR3C1BCL2CDKN2BFASMT1ERAE1PYCR1VEGFAE2F1RECQL4SOCS2PPARGC1ASNCGAGTR1KCNA3CLUBRCA2PLAUMXD1UCHL1LEPRPCK1KLEFEMP1S100BCDKN2APDGFRAFOXM1PLCG2HELLSNGFRTERTBRCA1RETTP73BLMFGFR1NRG1EGFSERPINE1DLL3NGFTFAP2ACTF1RGN
Genes (48): ADCY5 AGTR1 BCL2 BLM BRCA1 BRCA2 CDKN2A CDKN2B CLU CTF1 DLL3 E2F1 EFEMP1 EGF FAS FGFR1 FOXM1 GHR HELLS KCNA3 KL LEPR MT1E MXD1 NGF NGFR NR3C1 NRG1 PCK1 PDGFRA PLAU PLCG2 PPARGC1A PYCR1 RAE1 RECQL4 RET RGN S100B SERPINE1 SNCG SOCS2 SST TERT TFAP2A TP73 UCHL1 VEGFA

Column: Table4.XLSX-Sheet1-ID
Caption: Click here for additional data file
Genes (210): ACKR1 ACTA2 ACTG2 AEBP1 ANLN AOC3 APOC1 APOD APOE AQP1 ARHGAP11A ASPM ASPN ATAD2 AUNIP AURKA BGN BIRC5 BRCA1 BUB1B C11orf96 C1R C1S C3 C6orf15 C7 CASQ2 CCDC80 CCL19 CCL21 CCN1 CCN2 CCNA2 CCNB1 CCNE1 CD52 CDC25A CDC6 CDCA5 CDK1 CEL CENPF CEP55 CHEK1 CHRDL1 CHRDL2 CLU CNN1 COL10A1 COMP COX7A1 CPXM2 CRABP2 CRYAB CRYBG1 CST1 CST2 CTHRC1 CXCL3 DCN DDX21 DEPP1 DES DHFR DPYSL3 DSC3 ECT2 EFEMP1 EFEMP2 ELN EPHX1 EXO1 F10 F13A1 FABP4 FABP5 FAM111B FANCI FBLN1 FBLN2 FEN1 FHL1 FLNA FNDC1 FOLR2 FUT4 FXYD6 GAS1 GINS1 GPNMB GPX3 GREM1 HMGCS1 HMMR HOPX HSPB1 HSPB6 HSPB7 HSPB8 HTRA3 ID1 IGFBP7 ISLR KCNMB1 KIF11 KIF18B KIF23 KIF2C KLF2 LGALS1 LIMS2 LMOD1 LTBP3 MAB21L2 MAD2L1 MCM10 MELK MFAP4 MFAP5 MFGE8 MGP MKI67 MMP11 MRGPRF MSLN MSRB3 MT2A MXRA8 MYBL2 MYH11 MYL9 MYLK NCAPG NCAPG2 NCR3LG1 NDN NNMT NOS2 NUSAP1 ODAM OLFML2B ORC1 ORC6 PBK PCP4 PDLIM3 PHLDA3 PIGW PLCB4 PLIN4 PLN PODN PRC1 PRELP PRR11 PSAT1 PTGIS PXDC1 RAMP1 RBP1 RFC3 RGCC RGS2 RNASE1 RRM1 RRM2 SCARA3 SERPINE1 SERPINF1 SERPING1 SFRP2 SFRP4 SGCA SHCBP1 SKA3 SLC7A8 SMC2 SMC4 SPAG5 SPARCL1 SPOCK1 SPP1 SRPK1 SRPX SULF1 SYNM SYNPO2 TAGLN TFRC TGFB3 THBS2 THBS4 TIMELESS TIMP1 TIMP2 TMEM47 TNC TNS1 TOP2A TPM2 TPX2 TREM2 TTK TUBA1A TUBB6 TYROBP VAMP5 VIP YBX2 ZWINT

Column: Table3.XLSX-Sheet1-Symbol
Caption: Click here for additional data file
Genes (306): A2M ABL1 ADCY5 AGPAT2 AGTR1 AIFM1 AKT1 APEX1 APOC3 APOE APP APTX AR ARHGAP1 ATF2 ATM ATP5PO ATR BAK1 BAX BCL2 BDNF BLM BMAL1 BMI1 BRCA1 BRCA2 BSCL2 BUB1B BUB3 C1QA CACNA1A CAT CCN2 CCNA2 CDC42 CDK1 CDK7 CDKN1A CDKN2A CDKN2B CEBPA CEBPB CETP CHEK2 CISD2 CLOCK CLU CNR1 COQ7 CREB1 CREBBP CSNK1E CTF1 CTNNB1 DBN1 DDIT3 DGAT1 DLL3 E2F1 EEF1A1 EEF1E1 EEF2 EFEMP1 EGF EGFR EGR1 EIF5A2 ELN EMD EP300 EPOR EPS8 ERBB2 ERCC1 ERCC2 ERCC3 ERCC4 ERCC5 ERCC6 ERCC8 ESR1 FAS FEN1 FGF21 FGF23 FGFR1 FLT1 FOS FOXM1 FOXO1 FOXO3 FOXO4 GCLC GCLM GDF11 GH1 GHR GHRH GHRHR GPX1 GPX4 GRB2 GRN GSK3A GSK3B GSR GSS GSTA4 GSTP1 GTF2H2 H2AX HBP1 HDAC1 HDAC2 HDAC3 HELLS HESX1 HIC1 HIF1A HMGB1 HMGB2 HOXB7 HOXC4 HRAS HSF1 HSP90AA1 HSPA1A HSPA1B HSPA8 HSPA9 HSPD1 HTRA2 HTT IFNB1 IGF1 IGF1R IGF2 IGFBP2 IGFBP3 IKBKB IL2 IL2RG IL6 IL7 IL7R INS INSR IRS1 IRS2 JAK2 JUN JUND KCNA3 KL LEP LEPR LMNA LMNB1 LRP2 MAP3K5 MAPK14 MAPK3 MAPK8 MAPK9 MAPT MAX MDM2 MED1 MIF MLH1 MSRA MT-CO1 MT1E MTOR MXD1 MXI1 MYC NBN NCOR1 NCOR2 NFE2L1 NFE2L2 NFKB1 NFKB2 NFKBIA NGF NGFR NOG NR3C1 NRG1 NUDT1 PAPPA PARP1 PCK1 PCMT1 PCNA PDGFB PDGFRA PDGFRB PDPK1 PEX5 PIK3CA PIK3CB PIK3R1 PIN1 PLAU PLCG2 PMCH PML POLA1 POLB POLD1 POLG PON1 POU1F1 PPARA PPARG PPARGC1A PPM1D PPP1CA PRDX1 PRKCA PRKCD PRKDC PROP1 PSEN1 PTEN PTGS2 PTK2 PTK2B PTPN1 PTPN11 PYCR1 RAD51 RAD52 RAE1 RB1 RECQL4 RELA RET RGN RICTOR RPA1 S100B SDHC SERPINE1 SHC1 SIN3A SIRT1 SIRT3 SIRT6 SIRT7 SLC13A1 SNCG SOCS2 SOD1 SOD2 SP1 SPRTN SQSTM1 SST SSTR3 STAT3 STAT5A STAT5B STK11 STUB1 SUMO1 SUN1 TAF1 TBP TCF3 TERF1 TERF2 TERT TFAP2A TFDP1 TGFB1 TNF TOP1 TOP2A TOP2B TOP3B TP53 TP53BP1 TP63 TP73 TPP2 TRAP1 TRPV1 TXN UBB UBE2I UCHL1 UCP1 UCP2 UCP3 VCP VEGFA WRN XPA XRCC5 XRCC6 YWHAZ ZMPSTE24
